Paper: PMC10239181
Gene lists read by software from the paper's tables and supplementary files (Rummagene). Names were converted to human gene symbols, whatever the organism studied; row order is not kept.

Column: 13148_2023_1513_MOESM1_ESM.txt--Searched_Gene_Symbol
Caption: our results against gene positions from the UCSC genome browser (see Methods), we identified **1**  Additional file 1: Annotated differentially methylated regions detected by SOMNiBUS
Genes (110): ERICH1, EFNB1, FGFR2, PAX8, AIFM1, TFAP2E, EMD, HCFC1, DUSP22, CHST7, TMEM14C, RB1, MBTPS2, MAGI1, MAGIX, TMEM187, ZMIZ1, TMEM204, RGS9BP, BEX2, GRB10, MTCP1, RAB33A, MOBP, NECAB3, CCDC120, WDR97, ACTL10, ARL4C, UNC93B1, SHARPIN, EIF2S3, GFRA1, HOXB3, KLHL17, PSD4, FLT4, KCNQ1, CMC4, NEXMIF, G6PD, GLI4, NOC2L, IFT140, RPS6KA6, SLC6A8, PDK3, PARD6G, RPGR, ANKRD27, HMGB3, DHRS4L2, KLF2, SLC7A5, FIGNL2, ANKRD23, ABHD12B, PRPS2, GNAS, ZNF232, FLNA, IKBKG, SIX5, PNCK, URAD, DKC1, MSN, SMIM10L2B, DUSP9, FGD1, NFYA, DOCK11, TRAPPC9, DLG3, OTUD7A, ZMAT1, CDK16, BCOR, ZFP41, OTUD5, DCAF12L2, CCNQ, ZNF808, SACK1H, PARP11, ZXDA, C1GALT1C1, RGPD8, BRCC3, ADAP1, DCBLD1, NAV1, AMMECR1, CADM2, MEST, SSBP4, PSMB2, TMEM121, PGK1, USP6, GALNT18, PORCN, EPS8L1, IAH1, VPS26C, SH3BP2, CASK, GOPC, MPL, PLXNA3
